Paper: PMC12149606
Source: Rummagene, which extracts columns of genes from supplementary tables. Genes are given as human symbols even where the study used another organism, and not in the table's order.

Column: main.nxml-Table_2-Genes
Genes (7): A4GALT PYGL SLC6A4 MAOA TPH1 GAPDH PDP1
